Paper: PMC6101016
Gene lists read by software from the paper's tables and supplementary files (Rummagene). Names were converted to human gene symbols, whatever the organism studied; row order is not kept.

Column: cmar-10-2683.nxml--GSE10072
Caption: each dataset based on the GS. Several genes were overlapped in the 4 datasets (**Table 2**)  The top 25 hub genes of the blue and turquoise modules in 4 training datasetsCCNA2CCNB2PRC1CCNB1TPX2BUB1BK1F2CRRM2NUSAP1MAD2L1K1F4ACHEK1AURKAK1AA0101MELKCDC6CENPAHJURPCDK1FEN1BIRC5DLGAP5BUB1KIF18BCDKN3HLA-DRALDB2HLA-DQA1C1QAHLA-DPA1HLA-DQB1HLA-DRB1CD14TCF21CSF1RGIMAP4CDH5SERPINGCD163HLA-DPB1PECAM1ENTPD1GIMAP6FCER1GCD4SPARCL1SLC7A7
Genes (47): CKS1B EDNRB LDB2 CDKN3 CLEC3B FHL1 ASPM DLGAP5 TPX2 GRK5 CENPA CCNB2 RAMP2 CDC20 ECT2 MAD2L1 TEK TACC1 PRC1 RFC4 CDK1 VWF HIGD1B FAM107A JAM2 ABCA8 CA4 VEGFD STARD13 TGFBR3 RRM2 CCNB1 TCF21 CEP55 KIF4A CDH5 KPNA2 NUSAP1 BUB1B ADH1B CENPU MELK FOXF1 AGER AOC3 TOP2A PECAM1

Column: cmar-10-2683.nxml--GSE40419
Genes (45): CCBE1 NUSAP1 RADIL ADH1B ABCA8 GPM6A BUB1B CDCA5 LTBP4 ARHGAP6 SPAG5 AOC3 UHRF1 CAV2 CAV1 KIF15 KIFC1 KIF4A SCUBE1 NCAPG TCF21 ACVRL1 ESPL1 CCNB2 GRIA1 NXPH3 DLGAP5 NCAPH GRK5 POLQ FGD5 MELK CDO1 ADAMTSL3 FHL1 KANK3 CDCA8 TGFBR3 TTK LDB2 RRM2 CDH5 TPX2 ABI3BP CCNB1

Column: cmar-10-2683.nxml--GSE31210
Genes (47): RASIP1 CCNB1 PKNOX2 ARHGAP6 RRM2 NCAPG BUB1B FOXM1 S1PR1 CDO1 BIRC5 DLGAP5 ASPM TOP2A PCLAF HMMR CEP55 MMRN2 CLEC3B TTK ADAMTSL3 TGFBR3 CCNB2 ORC6 KANK3 TCF21 MELK EDNRB DACH1 NEK2 ASPA PTPRB NUSAP1 CENPA AOC3 TEK TPX2 SASH1 CENPF FAM107A FHL5 EMCN CDC20 ERG LDB2 CDH5 TAL1

Column: cmar-10-2683.nxml--GSE68465
Genes (43): CSF1R BUB1B CDH5 CDC6 NUSAP1 FEN1 HLA-DRA CHEK1 RRM2 CD14 HLA-DPA1 HLA-DQB1 PRC1 HLA-DPB1 PECAM1 C1QA BIRC5 ENTPD1 CD4 GIMAP6 SPARCL1 DLGAP5 HLA-DRB1 TPX2 SLC7A7 MELK BUB1 HJURP CENPA KIF18B AURKA CD163 CDK1 CCNA2 MAD2L1 CCNB2 TCF21 GIMAP4 FCER1G HLA-DQA1 CCNB1 LDB2 CDKN3
